Paper: PMC10830419
Source: Rummagene, which extracts columns of genes from supplementary tables. Genes are given as human symbols even where the study used another organism, and not in the table's order.

Column: 41586_2023_6895_MOESM1_ESM.pdf-12-Unnamed_0; 41586_2023_6895_MOESM1_ESM.pdf-13-Unnamed_0
Genes (10): MT-ND2, MT-ND3, MT-ND4L, MT-ND6, NDUFA1, NDUFA13, NDUFA8, NDUFB5, NDUFC2, NDUFS5
